Gene lists read by software from the paper's tables and supplementary files (Rummagene). Names were converted to human gene symbols, whatever the organism studied; row order is not kept.

Genes (8): CDK1, CHEK1, CDC25A, GAPDH, CDC25B, CDK2, AURKA, MELK
Column: dddt-17-901.nxml--Gene
Caption: reactions were performed in triplicate. The sequences of the primers used are listed in **Table 1**  The Sequences of the Gene PrimersCDK1CDK2CHEK1CDC25ACDC25BMELKAURKAGAPDH

Paper: PMC10043292
